Paper: PMC8201926
Source: Rummagene, which extracts columns of genes from supplementary tables. Genes are given as human symbols even where the study used another organism, and not in the table's order.

Column: v1.xml-TABLE_2-Gene; v1.xml-TABLE_3-Mutation_Gene
Genes (10): BAP1, BRCA1, BRCA2, CDKN2A, FH, FLCN, PBRM1, TSC1, TSC2, VHL
